Paper: PMC6731724
Source: Rummagene, which extracts columns of genes from supplementary tables. Genes are given as human symbols even where the study used another organism, and not in the table's order.

Column: rsos191024.nxml--clone; rsos191024supp1.docx-0-Species
Caption: mendotae, D. obtusa and D. pulex were collected from a variety of laboratory stocks (**table 1**)  Species list of Daphnia populations used in the life-history table experiment (LHTE)MA1MA2MA3OB1OB2OB3PX1PX2PX3ME1ME2
Genes (8): PNMA3, PANX1, PANX3, PNMA1, PNMA2, ME2, PANX2, ME1
